Source: Rummagene, which extracts columns of genes from supplementary tables. Genes are given as human symbols even where the study used another organism, and not in the table's order.

Genes (6): CD3E, EBI3, FOXP3, IFNG, IL22, IL4
Column: IMM-149-280-s008.docx-0-Gene
Caption: Table S1. Real time PCR primer sequences  Click here for additional data file

Paper: PMC5046061
